Gene lists read by software from the paper's tables and supplementary files (Rummagene). Names were converted to human gene symbols, whatever the organism studied; row order is not kept.

Genes (25): ACR APBA2 AVPR1B C5orf46 CFAP144 CFHR3 CHRM5 COL4A4 CRLF1 CST1 EIF5AL1 GCNT4 GH1 GOLGA7B GRK1 KLRB1 KRT40 MYBPC1 NPY2R PRSS35 SERPINB13 SLC6A14 SPDYE2 TRIM31 TTC29
Column: JO2022-1752827.nxml--Gene
Caption: analysis and preliminary univariate regression analysis. Twenty-six (26) genes were selected as target genes (**Table 1**)  The genes related with prognosis in TCGA-CHOL databaseGCNT4APBA2TTC29KLRB1NPY2REIF5AL1TRIM31FAM183AAVPR1BSPDYE2MYBPC1COL4A4CFHR3GOLGA7BPPP1R2P1GRK1GH1C5orf46SERPINB13SLC6A14CRLF1ACRCST1PRSS35KRT40CHRM5

Paper: PMC9546675
